Paper: PMC12451371
Gene lists read by software from the paper's tables and supplementary files (Rummagene). Names were converted to human gene symbols, whatever the organism studied; row order is not kept.

Column: main.nxml-Table_3-Gene_mRNA
Genes (20): DTX3L, PLOD2, CCL21, VCAM1, MET, GOT1, MMP1, MAP3K5, IFNAR1, GOT2, ENO1, CDH2, EGFR, GBP2, ITGA6, ERO1A, IRF1, TNFSF13, FCGRT, RAD50
